Paper: PMC11492689
Source: Rummagene, which extracts columns of genes from supplementary tables. Genes are given as human symbols even where the study used another organism, and not in the table's order.

Column: KVIR_15_2416551.nxml-Table_2-Target
Genes (14): AKT3, CD151, CD163, HMOX1, HSPD1, IL6, IRF7, MYH9, RETREG1, SOCS1, SOCS3, SRP14, STAT1, TRIM22
